Paper: PMC5585396
Gene lists read by software from the paper's tables and supplementary files (Rummagene). Names were converted to human gene symbols, whatever the organism studied; row order is not kept.

Column: 41467_2017_100_MOESM15_ESM.xlsx-Sheet1-Unnamed_1
Caption: using HTSeq-count (-s reverse -a 0 -t exon -i gene_id -m union) (Supplementary Table **14**)  Supplementary Data 14
Genes (60): ABHD16B, ADRM1, ARFGAP1, ARFRP1, ARHGEF10, C20orf204, CABLES2, CDH4, CHRNA4, CLN8, COL9A3, DIDO1, DLGAP2, DNAJC5, EEF1A2, ERICH1, FBXO25, GATA5, GID8, GMEB2, HELZ2, KBTBD11, KCNQ2, LAMA5, LIME1, LSM14B, MRGBP, MTG2, MYOM2, MYT1, NTSR1, OGFR, OPRL1, OSBPL2, PCMTD2, PPDPF, PRPF6, PSMA7, PTK6, RGS19, RPS21, RTEL1, SAMD10, SLC17A9, SLC2A4RG, SLCO4A1, SOX18, SS18L1, STMN3, TAF4, TCEA2, TCFL5, TDRP, TPD52L2, UCKL1, YTHDF1, ZBTB46, ZGPAT, ZNF512B, ZNF596

Column: 41467_2017_100_MOESM9_ESM.xlsx-Sheet1-Supplementary_Data_8_Mutational_analysis_of_12_driver_genes_in_the_replication_samples
Caption: the 12 breast cancer genes discussed above and showed that this first set of 1**8**  Supplementary Data 8
Genes (12): CDH1, CTCF, GATA3, KMT2C, MAP2K4, MAP3K1, PIK3CA, PIK3R1, PTEN, RUNX1, TBX3, TP53
